Paper: PMC6198018 (part 1 of 3)
Gene lists read by software from the paper's tables and supplementary files (Rummagene). Names were converted to human gene symbols, whatever the organism studied; row order is not kept.

Column: mmc2.xlsx-Ileum_CD_eQTLs-ensemble_id
Caption: expectation and indicates that eQTL effects are not preponderantly exacerbated in the inflamed subgroup. **Supplementary Table 3**  Supplementary Table 3
Genes (813): SIGLEC12, PGGHG, TMCO4, YBEY, ACP2, POU2AF3, DAP, KLHL2, HEXD, SAP30L, MFN1, KAT8, RPAP1, SP140L, COQ10A, GSDMB, ALKBH4, ADAMTS6, ST7L, SMARCE1, TPSB2, POGLUT3, PDLIM4, DNLZ, RBMS2, RNF145, OTUD3, PLA2R1, P4HTM, MRPL51, NT5C3B, UVSSA, GSN, GRB7, SCNN1B, CCDC57, CHRNE, MS4A14, ARL11, TP53I13, ARL14EP, RPP14, AFF3, RPL9, ROR1, ATF6, TGM1, FBXL20, INTS1, NEFH, ZNF804A, NET1, APEH, VKORC1, AFTPH, ICOSLG, TMEM163, XKR9, QPRT, SPSB2, DYNC1I2, SLC25A22, CTSF, MMUT, JSRP1, TRIM66, TOMM7, RNPS1, SNX16, ZNF322, SF3A1, TMED5, NDUFV3, ALOX15, MLF2, PSMD5, SGIP1, PSRC1, ZP3, TTC19, CEP192, TAF11, RPL18, CD244, PRSS53, SRP68, ATP6V0A2, GFM1, B3GNT3, ITPR3, GNA12, RFX2, RBM27, MYOM1, PSMD13, RBM6, COTL1, USF2, MPI, MED24, THBS3, RBP1, CDK10, HSD3B7, DNAJB12, ZFP3, ANKRD55, ZNF79, MGMT, METTL21A, AIRIM, FHL3, HOXB2, ERAP1, KLRF1, ATP6V0D1, CLIC1, SENP5, GPX7, CUTA, GUCA1B, MYH7B, MYO1B, FIGNL1, SEC16A, GALC, LIMD1, ALDH2, CD27, FUT2, IP6K2, RNASEH2B, RBCK1, TSPAN33, RPL8, NOP53, ZNF283, DMPK, CASKIN2, CLEC12A, TMED6, TMPRSS3, CHD3, CIB2, SP140, MUC1, ELL2, EARS2, JUND, RHNO1, UST, NDUFAF1, MYO19, CAPZA2, SLC26A3, DDC, TAF8, ERAP2, PIGN, ZNF239, SMIM19, MRPS7, SLC22A5, ALDH7A1, SERGEF, MSRA, CFL2, ZNF276, MASTL, FAM149A, TMTC4, RAB2A, KLHDC8B, NUDT1, CACNA1C, ZDHHC4, DDB1, TNFRSF14, UBXN4, COMMD10, NCMAP, CDNF, ANLN, SLC39A10, HMGN1, YIPF2, FAM167A, TSPEAR, P4HA2, DHCR24, ANTKMT, CHCHD6, ZNF605, COMMD7, SEPTIN2, PHKG2, ZBED11, FAM222A, TRIP13, ACP6, CARMIL1, DDX52, CLIC5, TRIM5, ZNF429, NIPSNAP1, GP1BA, ITLN1, MTMR3, INPP5E, MRE11, MNMIP1, KCNJ11, RIT1, FJX1, RBM22, CBLN3, CTC1, PARD3, SFXN2, DNAJC18, FYCO1, ADAM15, STEAP2, DNPH1, TRAF6, ZNF808, PAQR6, AHI1, KLRC2, CDC7, C4BPA, HSD17B12, GTF2F1, RPL12, ANKDD1A, SRR, ESYT2, MRPS10, CD55, TPGS2, LCT, LYNX1, DCP1A, SDE2, RAD51C, IFIT5, LONRF2, SCAMP2, PRMT6, TNFRSF1A, ARHGEF12, OGFOD2, IFT27, PHPT1, ERBB2, DR1, SLC2A8, SNORC, ULK4, ATP6V1D, FKRP, TFIP11, ESCO2, DRD4, CASP8, HEATR3, ZNF580, SLC33A1, TYW2, TAF1C, SUPT4H1, RNF123, RFT1, CAMLG, FKBP2, TPST2, ZNF500, ALG12, SNX19, ITIH4, ANKRD65, PCGF3, RABGAP1L, NSUN2, PACC1, CEP68, NT5DC3, VAMP1, RNGTT, PXK, TBC1D23, PHTF1, NELFE, SSTR3, SLC15A2, GBP3, TDRP, DSTYK, GPBAR1, IDUA, RC3H1, LRRC57, NUMA1, SHF, PTK2B, NCKIPSD, ASGR2, PNPLA2, TRIM4, VAPB, ZFP90, HOXA5, GLB1L2, ZSCAN26, PELI2, METRN, B3GNT2, ZFAND2A, CYP27A1, ELP3, ZNF470, GLTP, SRGAP3, PROCR, CHRNB1, GPATCH2L, CST3, DPAGT1, CIAO3, SLC7A6, AP3B1, HEXIM1, ZNF320, ZNF793, HTRA3, COQ10B, LYZ, ELOVL7, ZNF334, AVEN, KANSL1, PTRHD1, AFG2A, POLR2E, FIS1, VIPAS39, CASP5, CEP63, IQGAP1, NFIL3, ZSWIM1, GGH, DOCK8, FAM20A, MAST2, VAV2, RAB38, RNASEH2C, SERPINB5, FERMT1, MFGE8, BTN3A2, ZC3H4, GCLC, KIAA1586, RAB1B, ZNF638, LPIN3, LACC1, NXPE1, TSPAN32, PUS3, BCKDK, RMI2, LYRM9, FPR1, GPATCH1, ARHGDIG, SMARCD1, TEP1, YPEL3, DECR2, METTL8, BDH2, GPA33, ATG10, EEF1AKMT3, EDEM2, S100P, APOBR, PGP, XRRA1, BICD2, USP40, ADD3, DBNDD1, SAR1A, PDZD8, RNASET2, PRR12, STX17, PDHB, ZNF223, GIGYF1, CDR2L, MRPS22, PTGER4, NEIL2, LIG3, PCBD2, CLEC16A, DYRK1A, WDR18, LRPPRC, C11orf21, ADH1C, MAP10, ERGIC3, TRMT9B, OAS2, EPS8L1, GFPT1, CDK2AP1, DFFA, NT5DC2, EXOSC6, ADAM28, MUC5B, VIL1, DCTN5, CHRM4, LHPP, CHCHD2, CRELD1, ZNF214, LCLAT1, AKAP3, LRIG2, PSMG1, CEACAM21, PPIL3, UQCC1, HSBP1L1, GPR35, SIRPB1, ARPC5, CTSW, EXOC2, ZNF880, GOLGA8B, ZNF302, RASSF1, CEP57, CRELD2, TYW1B, DNAJC15, SERINC5, TSFM, TMEM245, TMEM140, FCGRT, ASXL3, ZNG1A, TSPYL5, PRKCZ, MSH3, CCT8, IL12RB1, LSM7, ATP6V1C2, CENPU, NINL, MRPL18, DDX59, RSU1, ZBTB12, ACER3, LDLRAD2, KEAP1, SDHC, CD200, C19orf12, TOR1B, SIGLEC8, RNF41, QDPR, TVP23B, TXNDC11, SCAP, POU2AF2, BST1, NIPSNAP2, RIC8A, IRF5, KIF9, PET100, MTERF4, CDH6, HIBCH, CTRL, PAX8, CTSH, NBEAL1, CETP, SCFD2, STRN4, GTPBP10, GPR63, ABHD6, ZRANB3, DRAM2, PDE12, CCN3, PLEC, ERCC2, CYREN, MIMS2, GPR146, TFCP2, ANO7, ZDHHC5, VNN1, FBLN1, NUCB2, C8orf33, KCNMA1, PRR14, HLCS, ANKMY1, CLPP, CSGALNACT2, UBE2L3, PNPO, PRORP, CBLL1, SFMBT1, NARF, SUSD1, TMEM80, BLK, PDGFB, PTGR2, RAVER2, KREMEN2, DGKQ, S100A6, ZFP1, ALDH18A1, TMEM9, ZNF404, FOXRED1, ANKRD27, ANXA6, ZNF772, MAST3, RGS14, GLB1L, ZNF589, CARF, BRME1, FASTKD3, BKGD, ERCC8, XYLT1, FCRL3, CRIPTO, MTFR1, MAGOH, SCRN2, ZNF846, LARS2, SLC44A4, DYNC2I1, KCNJ13, OLFML2A, ARMH3, ZNF30, ASNSD1, IL17RB, LRRC3, MMP19, ACOX3, NELFCD, SUOX, TSGA10, UBE2G2, KRI1, TPD52, WARS2, STK32C, RRP12, SYNGR1, ACOT1, STOML1, TAPBPL, ABCG5, DAGLB, LONP1, RBM17, CD6, SLC35F2, CFDP1, GPX1, RPLP2, CAPS, NOS1AP, ARL6IP4, TK2, SNAPC4, PTER, DLG5, ALDH1L1, WHAMM, RGS4, SLC22A31, SLC8A1, CACNA1H, ZNF593, SLC20A2, PYGB, ETV5, GLDC, PGAP3, SPHK2, IL16, MED28, UGGT2, DCAKD, HAGH, CWC15, RAG1, NUP85, DEMA1, POGLUT1, ZMAT2, GSTO2, SIRPG, MST1R, ADCY3, HIBADH, ENTR1, CABLES2, NUBP1, SLC9A8, OASL, YJEFN3, SH3YL1, ZNF814, INPP5A, FOLH1, GYPC, SLCO4C1, STMN3, RPS23, ZSCAN25, CAMTA2, ZNF107, FABP2, PRKD2, NMRAL1, IL2RA, ARMC8, OMA1, ADAM23, TRIP6, TBC1D2B, CHPT1, ESRP2, FES, POLR1C, ZNF524, TOP3B, YWHAZ, ETV2, ERRFI1, AK4, ZGRF1, ST13, CDO1, LACTB, ANKRA2, FOXN2, SEC22A, EPB41L2, FAIM2, ENTPD1, FAHD1, CIITA, UFSP1, WDR6, CISD2, GRINA, IL6R, CWF19L1, YTHDC2, RALGDS, SIRAL2, ACOT13, MYPOP, APOC1, PGAM2, GPR153, BAK1, MMAB, ETV7, CCR5, MSR1, HHIPL1, RPS27, PRELID1, MAP3K11, NUCKS1, MTRR, TNFRSF17, TPPP, ECHDC3, MRPL53, GALNS, ATP2A3, HRCT1, LIN7B, MDGA1, GGT1, HOXD3, TNFSF14, DDRGK1, PBXIP1, SNX8, ZNF528, LMO2, ANKRD39, MOCOS, TVP23A, SDHB, IRF4, TRAPPC2L, AOAH, IFT46, NTAQ1, DHDDS, JAZF1, LYG1, CFAP410, LTBR, GPR65, MFSD2A, KANSL3, ADIPOR2, PIDD1, AP3B2, SNX11, SHC2, RETNLB, CHST13, NUDT2, TNKS2, CD47, CLCN3, PLAC9, INTS11, GMPPB, FADS2, BLTP3A, ARGLU1, BBS7, MERTK, FLRT1, NFATC4, FGD5, RHPN2, METTL27, TRIM37, HOXD4, TGOLN2, RPL18A, MAEA, AMBRA1, PLEK, KLK1, DCXR, ZXDC, TBKBP1, DDX51, IQCB1, NMNAT3, CCL24, CCHCR1, ZNF681, NT5C, ABCB9, RWDD2B, SLU7, TREH, RAB29, CCDC122, NBPF3, METTL18, MARCHF2, SIDT2, RAB27A, CD72, ZKSCAN2, UBASH3A, ANAPC13, INO80E, RAPGEF6, INPP5B, LILRB1, SDHA, GSK3B, LLGL1, MTHFR

Column: mmc2.xlsx-Ileum_CD_eQTLs-gene
Caption: expectation and indicates that eQTL effects are not preponderantly exacerbated in the inflamed subgroup. **Supplementary Table 3**  Supplementary Table 3
Genes (887): TNFRSF14, DCXR, SLC20A2, TUBB, ZKSCAN2, NUDT2, RDH13, CAPZA2, TBC1D23, PCBD2, TRIM40, SCNN1B, SF3A1, SLC39A10, SAP30L, DDX52, NIPSNAP2, JSRP1, ZNF880, HEXIM1, ZXDC, FOXRED1, TSPEAR, PTER, LARS2, ACOT13, FOXN2, LSM7, MSR1, FAHD1, POU2AF2, PRELID1, HLCS, CWC15, LIPF, DCAKD, XRRA1, CFDP1, PARD3, HRCT1, ADAM28, UVSSA, ZNF223, DOCK8, FAM222A, PIGN, DDB1, ADAMTS6, GIGYF1, DHDDS, CEP68, TAPBPL, DEMA1, CHCHD2, PRSS53, METTL27, EXOC2, IL6R, SNORC, TOR1B, NECTIN4, ANKRD55, POU2AF3, PSMD5, DCP1A, SKIC2, HSD17B12, DYNC2I1, VAPB, TK2, GPR153, PROCR, CAPN12, APOM, DYNC1I2, COMMD7, VPS52, CUTA, TBKBP1, PRMT6, TMED6, MERTK, SUSD1, PLA2R1, RETNLB, CCDC122, SYNGR1, RPL8, ABCG5, ZFP3, MSH3, SLC9A8, RRP12, PYGB, ADGRA3, CHRNB1, NBEAL1, MFGE8, B3GNT2, JUND, GSDMB, PDHB, DDC, TRAPPC2L, INTS1, COMMD10, RAPGEF6, HLA-F, LONRF2, SLCO4C1, OLFML2A, ESYT2, SCFD2, CTC1, SRR, OMA1, RPL9, TGM1, CTRL, CD27, ANO7, FABP2, WDR6, MRE11, CACNA1H, MFN1, SRGAP3, BST1, ZNF214, HIBCH, HSBP1L1, ARHGDIG, RNH1, TMEM9, RNASEH2B, ENTR1, NSUN2, TPST2, NLRP2, CEP192, FAIM2, CIAO3, TCF19, SUOX, NCR3, GBP3, GSN, ARMC8, SUPT4H1, RNASEH2C, SNX16, MSRA, CD6, ANAPC13, SLC2A8, SIRAL2, MPI, LMO2, CENPU, SLC15A2, SLC60A2, GFM1, HIBADH, ASGR2, PGAM2, RAB38, KLHL2, CYREN, UBE2L3, COQ10B, PIDD1, RAB27A, ETV2, PDLIM4, TRIM26, NFIL3, NIPSNAP1, GPR146, GUCA1B, MICA, RBM6, PTDSS2, ASXL3, LYNX1, VNN1, NUMA1, ZNF772, DNAJC18, PYCR3, NBPF3, HTRA3, CD72, KCNJ13, CBLL1, MRPS10, MDC1, SNX11, LONP1, UBE2G2, PNPLA2, FBLN1, ESCO2, DYRK1A, LCT, MBOAT7, IQGAP1, POGLUT3, ZFP90, CTSH, SMARCE1, TXNDC11, SFXN2, COQ10A, SGIP1, GCLC, ZNF334, DLG5, PSMB1, TOMM7, NUDT1, TMEM50B, STMN3, PET100, RBP1, YJEFN3, HOXD4, ANKRD39, SMARCD1, TSPAN33, MRPS22, AIRIM, FOLH1, EEF1AKMT3, RPP14, SDHC, ACOX3, MYH7B, ABCB9, PGP, MTERF4, ERCC2, ANXA6, APOC1, DDRGK1, YWHAZ, RNGTT, NMNAT3, PRR12, FKRP, ZNF500, CDO1, NT5C3B, CCR5, PSMB9, ZNG1A, RSU1, HSPA1A, CTSF, SHF, LPIN3, TPD52, ELL2, XYLT1, ZNF239, TMED5, ETV5, TMCO4, ALDH7A1, INPP5E, ATP6V0A2, CCL24, DR1, RPAP1, MTHFR, RAB2A, TPPP, ETV7, MAGOH, CRELD2, ZC3H3, GPBAR1, LY6G5B, ZNF502, AMBRA1, SNX19, GOLGA8B, FIGNL1, ZNF524, FCGR2C, ATG10, ARMH3, UGGT2, SIRPB1, KREMEN2, ANKRD65, CHST13, VAV2, FADS2, SPSB2, TFCP2, CFAP410, EDEM2, RBM22, RPL18, TRIM5, GMPPB, GRB7, QDPR, PACC1, METTL21A, ARL11, OASL, LYZ, SPHK2, MFSD2A, ZNF276, TOP3B, RPS18, AP2A2, AKAP3, IFIT5, FYCO1, STRN4, POLR1C, PPIL3, TSGA10, CARF, APEH, MED24, ALDH18A1, ZSCAN25, GLB1L, ICOSLG, SLC22A5, NMRAL1, SLC44A4, CIB2, TRIM66, SEC22A, ADAM23, ERCC8, LRRC37A2, STEAP2, NUCB2, CD244, ABHD6, ALOX15, ERBB2, CEP63, RIC8A, GPR35, CHPT1, ATP6V1D, GLB1L2, TMEM140, DHCR24, GPATCH1, FBXL20, FAM149A, FIS1, UST, RFT1, CLPP, LYG1, MAEA, ANTKMT, KCNJ11, ABO, GSTO2, GSK3B, SLC25A22, RALGDS, ITIH4, NOP53, MRPL51, MOCOS, HSD3B7, SLC8A1, DGKQ, RPS27, ZNF681, CHD3, RHNO1, NUCKS1, STK32C, RWDD2B, SSTR3, INPP5A, BLTP3A, S100A6, IL16, ZNF320, SIDT2, CLIC5, MMEL1, PAX8, LDLRAD2, CCT8, FCGRT, IL17RB, SIGLEC12, CDH6, GPATCH2L, AK4, MUC5B, PSMG1, NEFH, SERINC5, STX17, MAP3K11, MLF2, MNMIP1, ERAP1, C6orf136, MLXIP, LACTB, TPSB2, POLR2E, RNF41, IFT46, HOXB2, DRD4, RBMS2, SLC7A6, RABGAP1L, KLRF1, ANKDD1A, TVP23B, STOML1, RPL12, DNPH1, VARS2, FHL3, CAPS, KANSL1, P4HTM, GLDC, WARS2, GPX1, ZC3H4, SNX8, MICB, DDX59, RNASET2, CYP2D7, AP3B1, ALDH2, NXPE1, ZSWIM1, NAP1L4, GP1BA, PSRC1, TFIP11, ZNF593, GFPT1, ZMAT2, MED28, LTBR, HRAS, PLEC, RAG1, B3GNT3, SAR1A, TMTC4, SLC26A3, KLRC2, ANKRD27, FUT2, CAMLG, PHTF1, LILRA3, C11orf21, CCDC57, HOXD3, SMIM19, RAB1B, PUS3, JAZF1, EPB41L2, AFG2A, ZNF107, SDHB, CLCN3, DRAM2, HLA-DQA2, CHRNE, CLIC1, ADH1C, KIF9, SERPINB5, CD55, FES, PSORS1C1, PLEK, CLEC16A, KEAP1, HEXD, POGLUT1, RGS4, FASTKD3, IRF4, RGS14, ARHGEF12, RIT1, ZBTB12, ZNF283, DNLZ, ZNF808, ZNF793, MS4A14, CSGALNACT2, LIN7B, MMUT, TRAF6, MAP10, ITPR3, FGD5, NARF, GGT1, NELFE, TNFRSF17, PHPT1, TDRP, SIGLEC8, CARD19, SIRPG, NT5C, LRIG2, DDAH2, ERAP2, KCNMA1, LILRB1, ALDH1L1, ALKBH4, HMBS, TP53I13, DHX16, ESRP2, PGGHG, OGFOD2, FLOT1, GSTT1, CLEC12A, PRKD2, KRI1, ALG12, TRIM31, CASKIN2, ENTPD1, MUC1, ZRANB3, NFATC4, SDE2, SCAP, MTFR1, PTGR2, RMI2, UQCC1, FDX2, RAVER2, ELOVL7, FJX1, ECHDC3, TMEM80, YPEL3, LACC1, UBXN4, ATF6B, UFSP1, GALC, ZNF580, YBEY, CTSW, COTL1, MRPL18, FLRT1, TAF1C, DNAJC15, MYPOP, NT5DC2, ACOT1, UBASH3A, TRMT9B, TAF8, YTHDC2, ADIPOR2, TMEM163, TAF11, GLTP, RING1, ZBED11, BDH2, ATF6, SH3YL1, SRP68, HOXA5, GRINA, GYPC, MRPL53, NDUFV3, NUBP1, IDUA, MDGA1, RBM27, KANSL3, LLGL1, KLK1, ZNF846, ASNSD1, BKGD, APOBR, RNF123, NET1, PDGFB, ACP2, TNFSF14, ST13, ZP3, AVEN, INO80E, MTRR, TBC1D2B, PLAC9, SEC16A, RHPN2, MYOM1, ARGLU1, PNPO, CEP57, LDAH, GPR63, ANKRA2, ROR1, MYO1B, SLC22A31, NOS1AP, CEACAM21, TRIP6, DDTL, FAM167A, ACP6, TMPRSS3, NCMAP, ZDHHC5, KIAA1586, RNPS1, ATP23, TEP1, TSPAN32, WDR46, TSFM, MMP19, AP3B2, ZNF814, METTL18, ZNF528, TAP1, CETP, AFTPH, CRIPTO, YIPF2, GPX7, GALNS, PDZD8, LIG3, CDK2AP1, TBC1D7, PAQR6, DCTN5, ITLN1, AFF3, CDC7, SCAMP2, ADD3, GPA33, IL2RA, CIITA, LRRC57, CDK10, TGOLN2, ATP6V1C2, TREH, MMAB, BCKDK, SLC33A1, NELFCD, EXOSC6, NUP85, BICD2, RPS23, DDX51, HLA-C, BBS7, WDR18, WHAMM, SP140L, GGH, IFT27, ZNF79, BLK, CACNA1C, BAK1, SHC2, MAST3, CBLN3, THBS3, PRKCZ, ERRFI1, CDR2L, ZSCAN26, ZNF404, PTGER4, DUSP16, IL12RB1, ERGIC3, MYO19, CYP27A1, INPP5B, DDR1, RPLP2, PRR14, ULK4, PGAP3, NT5DC3, CFL2, ZNF429, DAP, RASSF1, C4BPA, SURF6, ZNF30, DBNDD1, HHIPL1, PHKG2, CARMIL1, FKBP2, HAGH, RAB29, SCRN2, HEATR3, LHPP, SLC35F2, TYW2, GTF2F1, LCLAT1, PDE12, POU5F1, ST7L, TRIM4, HMGN1, MRPS7, TSPYL5, DMPK, OTUD3, ZNF605, ADCY3, ZGRF1, DXO, FERMT1, USF2, QPRT, LIMD1, FAM20A, ATP2A3, CHCHD6, GNA12, FPR1, ZNF322, GLMP, RAD51C, ARPC5, S100P, ZNF470, CISD2, VPS50, HLA-B, DECR2, PELI2, LRRC3, LRPPRC, PTK2B, CDNF, ZDHHC4, MST1R, TVP23A, CABLES2, SENP5, VKORC1, ZNF804A, CWF19L1, IQCB1, CST3, MGMT, IP6K2, ARL14EP, ZFP1, TMEM245, DPAGT1, VAMP1, SMDT1, SNAPC4, PRORP, ADAMTS13, MIMS2, ANLN, LYRM9, P4HA2, RPL18A, CASP5, USP40, PXK, VIL1, CASP8, SFMBT1, ELP3, NCKIPSD, EARS2, AOAH, MTMR3, MASTL, METRN, CYB561D2, CAMTA2, DNAJB12, ADAM15, SLU7, NINL, NDUFAF1, AGER, CRELD1, TRIM37, TYW1B, C19orf12, PTRHD1, AHI1, RBM17, TPGS2, PBXIP1, MROH6, NTAQ1, RNF145, OAS2, RC3H1, FCRL3, ARL6IP4, ACER3, BTN3A2, TNFRSF1A, EPS8L1, ANKMY1, PSMD13, CD200, CDIP1, BRME1, SDHA, ZNF589, METTL8, KAT8, TRIP13, CD47, RBCK1, ZFAND2A, XKR9, IRF5, DSTYK, KLHDC8B, RFX2, PCGF3, ZNF302, ATP6V0D1, C8orf33, TNKS2, ZNF638, INTS11, VIPAS39, TTC19, SP140, MAST2, GABBR1, GTPBP10, CHRM4, NEIL2, DAGLB, DFFA, SERGEF, CCHCR1, GPR65

Column: mmc2.xlsx-Rectum_CD_eQTLs-ensemble_id
Caption: expectation and indicates that eQTL effects are not preponderantly exacerbated in the inflamed subgroup. **Supplementary Table 3**  Supplementary Table 3
Genes (1081): PHGR1, ELP1, TRIM9, AOAH, TBC1D19, GTPBP10, STEAP2, PNLIPRP2, SRGAP3, CENPU, FANCA, ASB13, TOMM6, NKG7, CYCS, NBR1, STK35, IFITM3, HSD17B12, ATN1, XKR9, PCBD1, HMGN1, CHST13, KEAP1, TES, FYCO1, ZP3, DDX55, CFAP20, PPP2R1B, NUP205, PDGFB, PTGR2, ETV7, OCIAD1, ZNF563, SF3B1, ENTPD1, ACOT1, ALDH6A1, G3BP1, LYRM9, ATG10, LGALS8, TMEM9, AP4M1, ITIH4, TMEM200A, SFT2D1, RPL12, ARLN, DPEP2, HIBCH, MED1, PNKD, EFR3A, PPIL3, ZNF846, APOBR, GSDMB, ZNG1A, PSMG1, ARL14EP, TP53I13, ORMDL1, RGS14, NSL1, PANK1, PLA2G2A, ABRACL, DUSP2, ATP5MG, PDHB, CDK18, MS4A2, COX6B1, ID4, RETNLB, RPP14, SLC18A2, USP45, EEF1AKMT3, SKAP2, SOX4, TRIM37, MOCOS, WDR6, ACOT11, CYP3A5, TCP1, RIC8B, CHID1, PPP1R1B, YBEY, RNF114, ZBTB32, ITGB2, ZNF793, NEK11, DOC2A, GFM1, TOMM7, C2CD2L, FCRL3, SEMA5A, TRAPPC2L, UBE2L3, CYBRD1, PTER, ZNF880, COX11, INKA1, EPDR1, PTGER4, ZSCAN26, MFSD6, DIPK1A, TMEM87B, TMED6, ZNF701, MTFR1, DNLZ, UNC5CL, ADAM23, PAFAH2, DLG5, RPS6KB2, SEC16A, FKBP1B, RRAGA, C2orf68, OAS1, CNGA1, CEP192, PWWP3A, HSPA6, LRRC57, PROM1, CDC7, ARHGAP9, UBAC2, MAN2A1, APEH, SPSB2, APIP, PYGB, EMP2, USP40, B4GALT5, GBP3, MFN1, CDK19, COLGALT1, FOXRED1, SP110, CLCN3, CZIB, PSMB10, ALDH7A1, SPAG7, RNASET2, ATP6V0A2, UBASH3A, SETSIP, FTSJ3, MAP4, SNRPC, SFXN2, RPP25L, MAPK9, DGKQ, LRPPRC, HTRA3, C4BPA, TAF1C, RIN2, RNPS1, ARL3, KCTD10, DAG1, PPT1, ANKRD36, HSPA13, TEC, SIGLEC10, IL12RB1, STK4, SDR42E1, FARSA, METTL18, FBXL4, DHRS7, NBPF3, RNF24, ATP6V1D, SENP2, UVSSA, ZGRF1, GPX4, WDR55, HSD3B7, MASTL, CNTNAP1, FOXN2, PRORP, OSBPL5, GNA12, ESR2, ATIC, RAD51C, GNB1, TMEM86B, SSBP4, MTHFR, PKP3, ZNF589, IFNLR1, HARS2, LMO4, F5, ACTR8, NR6A1, ZBTB40, ADH1C, APH1B, B3GNT8, SPTSSB, ROGDI, RIPOR2, IL6R, CCDC57, RMI2, FIGNL1, ACO1, CCDC34, H2BC5, GLB1L2, RAB38, RNF4, RFX2, LRRC23, ATPSCKMT, TMEM248, SMPD2, FBXW2, LAMTOR3, CRIPTO, ITGB3, CAPG, VWF, RIGI, PGAP6, MAL2, COQ6, SCRN3, CD44, SLC9A1, XRCC3, INSM1, YTHDC2, RAB29, RBM6, TVP23B, FUT1, UNC13B, PKIG, GPHN, SSR3, RNF123, BCR, LITAF, INTS9, COMMD7, RNF217, RPS16, ANKRD13B, ERN2, ECHDC1, PIGN, RAG1, RPL9, BICRA, PARP9, MSH2, CASP6, CGNL1, SMIM19, MYH15, DHRS11, TRIM4, KLRG1, POU2AF3, TPRG1L, DEMA1, TRPA1, CBLN3, NIPSNAP1, CWF19L1, SHF, PGAP3, MDGA1, TPD52, DR1, DNM1L, ZNF709, TSPAN32, IRAK1BP1, DDX17, TCOF1, LRP1, CD81, CHPT1, ZC3H11A, DCAF12, GPA33, ARK2N, CDH17, STX17, DHX58, POMGNT2, BOK, CD276, PDE4A, EXOSC6, PMS1, IL2RA, CD244, TNIP1, CYB5R3, ANGPT2, DUSP28, CADM2, CTSH, CHD9, METTL21A, ARHGEF7, SYNGR1, C8orf33, GSTO2, ERCC8, TMEM109, C2orf15, CYP4F12, CHMP2B, SLC25A32, PRPF38A, HOXA5, CLEC2B, P4HA2, IL33R, TFIP11, GLTP, RAB3IL1, IFT52, TPGS2, PDZD8, SND1, ENAH, SUCO, ACAD10, S100P, TMTC4, CHMP1A, ALDH9A1, DUSP12, SPECC1, DEXI, LRRC66, ACADM, ERN1, TRMT10A, KIAA1549, MED28, ARVCF, BCL2L15, DIP2C, ADAM28, MRPL53, ACOT4, ROR2, HAGHL, CR1, PANK2, MNMIP1, SPTBN5, POLR1H, TCTN1, PLEK2, DDX52, ACAA2, GATB, ABCB9, YWHAQ, HEXD, TBCD, AKAP3, SLC25A1, GPER1, MAPRE1, FAH, NADSYN1, ILRUN, ATP2A3, FAM167A, SFMBT1, PRELID2, LMAN1, LNPEP, MAZ, METRN, IL1R2, IGFALS, CDK2AP1, PREP, CDKL2, C12orf76, N4BP2L2, AHI1, TYW1B, SMIM20, CD151, B3GNT6, ZNHIT3, LRRC56, PSMD5, VPS29, QDPR, DNPEP, MTRR, EXOC3, STX18, ZKSCAN5, ARHGAP32, OGFOD2, NID2, GATAD2A, VPS39, POLR3H, PHRF1, DAP, LHPP, NFATC2IP, SAP18, ABCC5, PRSS8, EPS8L1, NT5DC3, TBC1D23, CENPQ, NUCB2, EARS2, G3BP2, TSFM, CHRNA3, LARS2, DEPDC7, GPX3, IRF5, ADH5, MSH3, FAHD1, BAK1, CAMLG, SLC35D1, COASY, WRAP73, FKBP4, ANXA11, FZR1, SLC41A3, AFMID, GSTM3, LACTB, COPB1, CBY1, SLC22A5, ZXDC, SHMT1, CIB2, CAPN9, IL17RB, UBE2O, C11orf21, ARMC6, HDLBP, EVPL, DNAJC15, UBA52, SEPTIN2, HMCES, AP3S1, CNTFR, CNNM4, CCDC122, CHCHD2, OGFOD3, PRELID1, RIT1, CD40, SHD, GZMM, TNFRSF11A, RAB32, MS4A12, ANKDD1B, TMEM201, NFKB1, DDX59, ENKD1, IL1RN, BKGD, ULK4, ARL16, WHAMM, AP5S1, TSHR, TK2, TIGD6, SCRN2, GSTM4, SLC1A4, MFAP3L, CLEC12A, SLC7A6, NELFCD, MRPL10, SIGMAR1, C12orf57, CARD14, YIF1B, CROT, STK25, GPR18, TMEM245, CD33, MARCHF2, LRRK2, GBGT1, CMTM4, HPS1, HAAO, ZNF302, MTRF1L, NUDT2, GMPPB, SCIN, PXMP4, FAM171A1, OSER1, CHRNB1, FCHO2, ANKRA2, SH3YL1, CNTN2, EPB41L4A, SMARCA4, CFLAR, FCRL6, LGALS2, KAT8, DMPK, ELP3, TMEM126B, FRRS1, CETP, DHRS9, PRKAB1, SLPI, SMIM12, PHTF1, PRR14, ST7L, LRIG2, GFPT1, RAB2A, CLEC16A, BLK, DACT3, CYREN, BTBD9, PARP2, SLC16A14, FBXL20, CTSW, TMEM170A, XYLB, KIFAP3, ZFP1, TUSC3, RAB27A, HPSE2, PCGF3, CEMIP2, FGFR4, MSRA, PHKG2, HEMK1, TMEM37, KLB, SLC22A3, C1orf52, HNRNPAB, MTMR2, SMC5, ZNF764, LIME1, EXOC2, POGLUT3, GRIN2A, INTS1, SGSH, ACAD9, ADCY3, IGSF3, IFI30, TOX3, FES, RNLS, PDE2A, SMAD5, MGMT, SAR1A, CEACAM21, H2AC6, ZNF470, SAMD3, FCER1G, ABTB2, PSMC3, KLHDC7B, RBBP8NL, TRIP6, BTN3A2, ALDH1A2, CRYL1, STRN4, CLPP, HOXA7, ZNF175, TRPT1, DYNC2I1, TPRN, ADAMTS4, AKAP19, ACP6, YJEFN3, PANK4, LYPD8, RGS3, SIRAL2, SLC12A7, ARL6IP4, CPLX1, ZCCHC17, BOC, YWHAZ, MLF1, LDHD, SNX16, NRBP1, VAMP3, PGAM2, YWHAB, GSS, ERGIC3, KCNA6, CASP8, ZUP1, METTL27, GINS2, FADS2, GUCA1B, ANKRD27, B4GALT1, ZSCAN9, TBKBP1, SUCLA2, ZMAT2, ZNF239, ACER3, RAB37, THYN1, CCN3, VNN1, CBLL1, SEPTIN8, CEP57, RRP12, JSRP1, GALC, GLIS3, CSNK1A1, ACOT13, PTPN11, IFIT5, SOCS1, SIRPB1, RBCK1, L3HYPDH, HIBADH, PTPN22, TRIM5, YIPF2, INO80E, MARCHF5, CRYBG2, KANSL2, SLC25A24, ARCN1, ANGEL1, SCUBE2, LURAP1L, SMIM26, BAZ2B, ERAP2, SALL2, ACOX2, SLC37A1, RNASEH2C, PDE11A, CD2AP, DOK4, SMAD3, ANKMY1, RNF135, DPYD, B4GALNT1, XRRA1, DCAKD, NT5C3B, GPR162, ARL8A, GPRC5A, SUPT4H1, RAC1, LONP1, GFI1, DALRD3, LTBR, POGLUT1, ZNF580, SIRPB2, AP4B1, FUT4, CAST, STX4, CCR9, KIFC3, DRAM2, UQCC2, SLC9A8, FCRL2, SLC8A1, DECR2, RPAP1, COL23A1, ZCCHC24, KIZ, ZNF593, BRSK1, PLAC9, PASK, LRRC36, IRGQ, ALDH2, ZNF514, NMT1, INPP5B, ZNF772, TGOLN2, PLEKHH2, UBAP1, NIPAL1, LIPA, RCBTB1, OTUD3, MRE11, ZNF32, ELOVL7, DOCK6, HLCS, CORO2A, FKRP, TAPBPL, DYNC1I2, URM1, TRAF6, SP140L, EMG1, SAXO6, CNN2, CCDC88B, LCN12, PDXP, HOXB3, DTX4, NOL4L, OASL, NCKIPSD, BLTP3A, FIS1, TMPRSS4, CLMB, CABLES2, TTC19, PES1, ENTR1, KRI1, TMEM150B, LYZ, FUT2, GBA2, NIPSNAP2, MSR1, ASPG, TMED5, TP53INP1, DCDC2, IFIT1, TMEM176A, SMIM31, PARK7, ZNF493, GPSM1, TNFRSF14, RWDD2B, MICAL2, SRPK1, MRPS7, NUP85, MUC1, BDH2, MANBA, GXYLT2, ANKLE2, IQCN, SIRT3, FBXL17, IL18R1, WDR18, KIF1C, DHRS4, HBS1L, SIGLEC12, NDUFAF1, SNRPD2, CCHCR1, CCT8, C9orf40, CCDC154, GPR146, YDJC, DENND6A, TPRKB, CCL24, MED24, CTSB, PGGHG, DIP2B, FAM219B, MFN2, STK39, PDE4C, DAB2, MTMR3, PLEC, ZW10, CARD6, CYP2W1, SHANK3, NUFIP2, PRMT6, VAMP1, DHRS4L2, PCYOX1, TMEM50A, GTF2IRD1, CCNI2, HMGCS2, PYGL, RDH10, RTN4, NUP88, PDCD6IP, SLC4A2, ZNF136, ZFAND2A, VAV3, IP6K3, SLC15A4, UTP25, RSU1, GHDC, SPART, BCL10, EXTL2, SLC6A9, ABITRAM, AFF3, ST8SIA4, P4HTM, TUBAL3, FPR1, PSMD13, CYP2B6, AAGAB, CCNT2, NXPE1, PPP2R3C, BAG6, PHF10, SNX13, BRME1, PHPT1, EFCAB5, CYP27A1, MRPL20, BEGAIN, HIPK1, CC2D1A, NUP43, C1QTNF6, MAP1LC3A, UBE2I, TMEM106C, MAPK3, BCAT1, APMAP, CHST6, ISYNA1, AKAP11, ANAPC13, NMNAT3, PTPN6, TMEM80, ZNF224, EVI5, LRRC15, COG5, CCZ1B, CRLF3, HMGXB3, STK17B, ASNSD1, SULT1A1, PEX13, RSPH1, ROBO3, ATG5, SP6, SIRT1, STXBP2, HSBP1L1, RNF166, B9D2, GLDC, TLE5, RGS11, UBE2C, GIGYF1, NUDT16L1, ERAP1, PGGT1B, UQCC1, TMEM132A, EEF1AKMT2, IFNGR1, IQGAP1, PJA2, IMMT, TBC1D2B, SACK1E, PKDREJ, TNKS2, ZNF415, TAF11, TIMCC, DCTN5, YY1, ZNF579, SLC35A1, WARS2, ZNF668, MPLKIP, MERTK, FBXO48, IFT46, SMARCE1, BCL2L11, GPATCH2L, IDUA, FAS, MAP10, H2AX, PAQR6, ACTR5, C15orf61, LYNX1, ADTRP, LDLRAP1, GGT1, IQCB1, CTSF, SIGLEC9, RPS23, ZDHHC13, SLC12A8, CD74, TSPAN33, LEMD2, PRR15L, PDCL3, AP1G2, HNMT, SRR, RNF208, NTAQ1, CLDN8, STPG1, PTRH1, GSN, POU2AF2, SPDEF, LIG3, LAIR1, MRPS10, ITPR3, PMPCA, SLC2A8, PHETA1, SLC1A5, CABLES1, AK4, BRD7, LGALS9B, CEP76, INVS, TACC1, SMIM22, ZNF786, PAAF1, ITFG2, IL12RB2, CDK10, SNX8, VANGL1, FAM20A, DNAJC18, LCLAT1, DNPH1, HEBP1, WNT5B, MMUT, GPR35, DDB1, ABHD12B, CD47, NEK3, CCDC88C, MRPL51, FARP2, CTC1, SUMF1, GPR137, FDFT1, ZNF717, TUBG1, ARPC5, RPS20, MST1R, CD38, PAX8, PRPF19, ALKAL2, B3GALT1, GUCY1B1, PRKCE, GGH, PRMT1, FABP2
